Paper: PMC5599118
Source: Rummagene, which extracts columns of genes from supplementary tables. Genes are given as human symbols even where the study used another organism, and not in the table's order.

Column: v1.xml-Table_1-Unnamed_1
Genes (19): CD2AP BIN1 MEF2C SORL1 CASS4 DSG2 MS4A6A CR1 SLC24A4 CD33 EPHA1 ZCWPW1 FERMT2 ABCA7 INPP5D CLU SPI1 PICALM APOE
